Gene lists read by software from the paper's tables and supplementary files (Rummagene). Names were converted to human gene symbols, whatever the organism studied; row order is not kept.

Genes (1235): TUBB2B DNAJC8 COPS3 PFKP RPL12 XPO1 FARSA YBX3 HNRNPA3 ATIC EIF3E SOD1 PPP1R12A UGGT1 RPL35A KHDRBS1 SNU13 TFAM RALB MTCH2 P4HB SHMT2 ADAR EIF5 TUBA1C SNRPD2 SLC16A1 SNRNP70 LMNB2 GSR SMARCC2 THRAP3 TALDO1 RPL3 DENR RPS13 PPIL1 PSMD14 TXN CHMP5 SLC7A5 TTC1 GSTP1 SPAG9 IARS1 HNRNPH2 HSPB1 ALDOA PSMA3 STXBP3 STT3A DNAJC9 SMC1A CPSF7 ARPC5 TPP1 RDX CYRIB TCP1 NUTF2 CCDC124 S100A2 PDCD5 S100A10 BAG2 HNRNPF STRAP COL1A2 NONO SET PPP1CA ATAD3A FKBP3 SEPTIN11 CAP1 PRDX6 PSMB3 PLIN3 FDFT1 CTNNB1 GATD3 MYO1B GSN LRRC47 RPS18 COPB1 RPS17 G6PD PSMD11 SNX6 G3BP1 ETFB YBX1 RAB6A YWHAQ NHERF1 ADSL PRKAA1 DBNL SCRN1 CDC42 OXSR1 RPS6 LONP1 MACROH2A1 EEF1G RPL15 CARHSP1 DDX3X ACO2 DPP3 AGRN GLO1 KIF5B THBS1 PLCB3 COL6A3 PFKL GALNT2 SEC31A RPL31 SNAP23 TECR FLNA DNAJC7 RPL8 VARS1 VPS4B SUPT16H SBDS GLOD4 HNRNPAB DAZAP1 HSP90AB1 LMNA TGM2 DDX21 P4HA2 CCT7 SEC23A TPR FLNC DDX42 EFTUD2 MYH10 SUCLG1 RPL30 STUB1 EIF3L TPD52L2 PCNA TGFBI TRIP10 EIF4G2 UCHL3 MCM2 IDH3B HSPA4L ATP5PF SMC3 ACSL4 CACYBP SRP68 SLC25A6 CAPN2 ATP5F1C EHD2 FEN1 STIP1 MYG1 RPS2 CSE1L SFXN1 CD44 PLS3 PSAT1 YARS1 MCM4 USP7 DDX1 RAP2B CKB CRYZ PDIA3 EIF4E DKC1 AKR7A2 APRT PKM MRPS22 PCYOX1 RCC1 TIMM50 COL1A1 PAPSS2 DUT EHD4 AIFM1 VDAC2 FAM120A RPL38 LSS CCT4 SNX9 SUPT5H WDR1 BOLA2 TBCA SORD NIBAN2 EIF3C RPL26 PABPN1 S100A6 ACTR1A SPATS2L KPNA4 PSMB7 FAF2 MAP4 SSR4 VTA1 JUP EIF3I RBM4 TUFM TKT HSP90AA1 GNA11 PRKACA COLGALT1 H4C1 GNAI2 RAB35 RPSA CTSB BAG3 HMGB1 NARS1 DCTN2 ALDH9A1 DYNC1H1 VPS29 RTN4 PPP2R1A ITGB4 VDAC1 SCAMP3 PDAP1 PSMB5 RAB1B AARS1 SRRM2 TMPO NME1-NME2 KPNA2 SSRP1 XRN2 HPRT1 AIMP1 TMOD3 PHB1 YWHAZ PXN RPL21 TOP2A PHGDH CLTC BANF1 ACTL6A PDCD6IP ACADVL RPL7 HNRNPH1 LMAN2 NOLC1 HGS PRDX5 RAB5C PPID MAP2K2 RSL1D1 RPL27A UQCRC2 HNRNPL FLOT2 RPS23 CORO1A NDUFS1 ACTC1 IQGAP1 DIABLO CNP LPP CTSD NSUN2 SNRNP40 DEK HMGB3 VAT1 SLC25A5 ALDH1B1 PGM1 PSMB6 ARPC1A SRSF3 RAD23B TPT1 GNAI3 SFN ALDH1A3 ANXA1 IDH1 HINT1 ARL3 ATL3 PMPCA CKAP4 SNX3 GNPDA1 LGALS3 RAB14 PFDN6 SMC2 GRB2 PGAM5 WARS1 SF3A3 OGDH PSMB4 EIF2A RPS4X DTYMK EIF4A1 CCN1 CSRP1 UBE2M PRPF4 RTRAF RPL13A SLC25A24 TUBB3 EEF1B2 ACAT2 TWF1 GTF2I RPS15 PFAS CD2AP CYC1 LUC7L2 H3C1 SCP2 PGM2 PHB2 HSD17B10 RBBP4 RPL18A HNRNPDL NAMPT ACAA2 DYNC1LI1 TXNL1 MCTS1 ILK USP5 DSTN PPA1 RAB2A COTL1 PGM3 RTCB ARPC4-TTLL3 ECH1 RHOG CTNNA1 PSMD1 PLOD1 ITGA2 MYBBP1A CARM1 AHNAK HYOU1 MVP SDHA B2M APMAP RALA DNAJA1 SMS DNM2 RPS26 EIF5B ACOT7 RRP9 PSMD12 ECI1 MAP2K1 PFN2 PSMD10 GSPT1 PSMD6 ALDH7A1 DDB1 DPYSL2 FUS EIF3H PRPS1 RPLP0 FBL RPL10 EPB41L2 PALLD COX6B1 MAPK1 AP3D1 DDX5 ABCE1 EIF2S2 EIF4A3 CPNE3 HUWE1 HNRNPA1 RPL36 LAMC2 PAK2 PARP1 GDI2 YWHAB SPTBN1 TMED2 GNB2 SARNP PREP RPS15A SDHB CCT8 CCT2 EPRS1 GRSF1 PSMB2 LASP1 RANBP2 PICALM COX5B CHD4 BZW2 VAPB BASP1 EDF1 CALR CCT6A EIF1AX SF3B2 ANXA7 C1QBP TRIM25 CAPZA1 KPNB1 XRCC5 CDC37 H1-5 CSTB ATP2B4 FXR1 ACTN1 NAXE VPS35 ACADM YWHAH RAN DDOST COL17A1 TLN1 PYCR1 NUCB2 SUCLG2 ARF6 CD109 DNM1L HARS1 HDGF RHOA KRT2 CANX PPIB RPLP2 ASNS RPN2 PPIA STAT1 HNRNPUL1 AK1 S100A4 RPL29 TMED10 G3BP2 SMARCA5 RAP2C OSBP SYNCRIP NDRG1 PAFAH1B2 FKBP4 SEPTIN7 SAFB RAB11B EWSR1 BTF3 MAP1B SRP9 PSMC5 NUDT21 TRAP1 PGAM1 BPNT1 HLA-A RPL14 RPL22 GPS1 CELF1 SNRPB ANXA4 IDH3A PAICS LMAN1 TFRC BZW1 NAPA GMFB ELAVL1 TOP1 MSH6 IMPA1 RPS28 RNPEP SDF4 PSMD2 HNRNPK RPL23A GART ADK GOT1 RPL32 TTLL12 CAPG ARPC2 HEXB DECR1 EIF3J MAT2A ITGB1 RPS24 SNRPA1 ACIN1 IMPDH2 CPNE1 MARCKS PSIP1 CSTF2 PSMD9 ZYX RUVBL2 CBX5 COMT ST13 KRT18 PABPC4 COL6A1 POLR2B HMGA1 GPX1 SEPTIN9 SERPINB6 RBMX PPP3CA PDCD6 NDUFS3 RAB21 RPA1 AP2M1 PCBP1 COX5A AP2A1 MYO1C ARHGDIA ATP5PB CLIC1 RPS27A HSPA5 BLMH LAMB3 RPL24 PNP PRDX4 PDIA4 RPS19 RPL37A MYL12B EIF3F ANXA5 CCDC47 MDH2 AKR1A1 SRSF9 RPL18 PSAP PFDN1 TOMM70 IARS2 NUCB1 SAR1A RALY SEC23B TRA2B ACAD9 RARS1 PRPF8 RAP1B ACTR3 IDH2 CKAP5 SRSF7 DHX15 ATP1A1 CDC5L GNB1 GLS PARK7 ESYT1 EIF2S1 METAP2 CAD ATP5F1A CARS1 TXNDC5 UGP2 IPO4 SPR GPI NACA CRIP1 NCKAP1 MYH9 RBM25 TES ARCN1 H2AC18 SNX1 HCFC1 SEPTIN2 PHPT1 TXNDC12 ITGA3 CAT PFDN5 SKP1 DBN1 TUBA1A S100A11 PPP1R2 UBE2L3 KARS1 TP53BP1 ACO1 TXNDC17 UGDH IGF2BP2 MCM6 PSMA1 PUF60 HSPE1 ANXA6 RPS11 LTA4H PSME1 GFPT1 GMPS SF3B5 ENO2 OAT YTHDF2 SRP14 TMED7 DNAJB11 PRKDC PLEC TSN PAFAH1B3 UQCRH SND1 DLAT CNDP2 RPL4 CDV3 ERLIN2 SUMO2 ADA ANPEP PSMA5 IPO7 TARDBP LIMA1 MPST BCAP31 FKBP10 SEC22B RPS14 CAND1 GRHPR ANXA11 UBA2 DNAJB1 YWHAG IPO9 PLAA DDX39B NPM3 FH EIF4H TAGLN HNRNPH3 RPS21 SRSF6 CNBP SF3B3 NASP RRAS EHD1 HSP90B1 SART3 SF3A1 GDI1 CHORDC1 PPP1CB EIF2S3 ACP1 PSME2 YWHAE IGF2R PGD SLIRP RPL6 MTPN DHX9 ETF1 RO60 CLINT1 AHSA1 ERP29 HNRNPU NOMO1 RNH1 DYNC1I2 PRMT5 SLC3A2 EGFR GSTM3 EPHA2 SAE1 EIF3D USO1 PTGES3 PEA15 CAVIN1 NSFL1C GANAB TNPO1 FUBP3 IDI1 PPL PDLIM7 CSDE1 KRT19 SNRNP200 AGR2 GRPEL1 ATP5PD STOML2 CS PDLIM1 GCN1 SQSTM1 TOR1AIP1 DYNLL1 PDHB HSPA4 LDLR SRSF11 CPSF6 PSMA4 IMMT COX4I1 TUBA4A CYB5R3 SFPQ LETM1 CAPZA2 UBA1 NUDT5 NT5E HMGN2 ITGA6 MCM7 PTPN1 DNAJA2 PDIA6 ABCF1 PRDX3 MAGOHB DYNC1LI2 ACTR2 EIF3A RAB7A CCAR2 RPL19 RPL11 CD47 NMT1 LGALS3BP HDLBP NUCLEOLIN DARS2 LDHA MANF LCP1 PGLS ACSL3 DLD RPRD1B UAP1 PMPCB TPM4 PSMC3 TPI1 GLRX3 HNRNPA0 PML CTTN CDK1 SLC1A5 IFI16 EDC4 RPS8 CNPY2 PSME3 RAB1A DCTN1 EEF2 RANBP1 PDLIM5 CHMP4B CUL4A RPL34 HNRNPR PSMC2 U2AF2 UBE2V1 EIF3G RPL13 HSPH1 NPEPPS PLOD2 CNN2 AKR1C1 MTREX EIF4B PSMD4 NPC2 PSMD7 RPA2 CORO1B ERH HIBADH PDCD4 PDE12 GAPDH PNPT1 CCT5 ALYREF RPL17-C18orf32 FARSB RPL23 HMGCS1 FLII MTHFD1 AIP APEX1 ANP32B USP10 PLOD3 STOM EIF3B SUB1 RECQL LDHB MATR3 EIF4A2 RPS3A PPM1G PRKAR2A TOMM34 BLVRB SERPINH1 DHCR7 SLC25A3 STAU1 PFN1 CSNK2A1 HMOX2 TWF2 RCN1 RPL28 ACAT1 SUMO1 ATP5F1B UBAP2L KLC1 MAPRE1 DSP MDH1 TBCB SF3B1 GLUD1 PCK2 AK2 P4HA1 PSMC4 ATP2A2 FLNB SF1 POFUT1 PSMA2 SERBP1 ACLY RPS7 PGK1 NAA15 CNOT12 RPS3 NIPSNAP1 LRRC59 HSPD1 AP1G1 PCNP USP14 FUBP1 PRKCSH TSG101 FABP5 TIMM44 HCLS1 FKBP1A LRPPRC CORO1C HNRNPM HNRNPUL2 CAST KTN1 AP2B1 FASN PRPF19 COPZ1 LYPLA2 NPLOC4 MAT2B VAMP3 DDX39A AIMP2 PACSIN2 SERPINB1 TARS1 CAPNS1 BLVRA LARP1 MIF PABPC1 XRCC6 RCC2 ANXA2 H1-4 ILF2 DLST ACTN4 ECHS1 EIF1 UBE2N PRPF6 ARF4 SERPINB5 U2AF1 IGF2BP3 PSMA7 ADSS2 SRI RPL27 EIF5A RPL9 ARHGEF2 RPL5 KHSRP RPL36A RRBP1 ALDH18A1 MSN SLC25A11 PSMA6 PFDN2 PYGB TACSTD2 HADHB ATXN2L HMGB2 FSCN1 ESD AKR1B1 RPS25 COPG1 CBX3 RANGAP1 MCM3 CMPK1 HNRNPC ASPH SH3BGRL3 ZNF185 SQOR ARHGDIB FDXR ARPC1B AHCY HSPA1B EEF1A2 TAGLN2 RBM39 DARS1 CSNK2B MYOF COPS4 TRIM28 PTMA HK1 NSDHL DCTPP1 STMN1 CAPZB CD59 SRSF1 HSD17B12 UBR4 LMNB1 BUB3 PEBP1 EEF1A1 COPA LARS1 HADH VPS26A IPO5 TMSB4X CAPN1 EML4 LGALS1 ELOB HADHA TUBB6 PSMD3 PSMC6 HNRNPA2B1 GPD2 VASP CBR1 ANXA3 TIPRL AHCYL1 ATP6V1B2 OLA1 ILF3 SRM VCL CYFIP1 PPA2 PA2G4 RBBP7 ERO1A U2SURP PITPNB CYCS TMED9 CFL1 NUMA1 VAPA MMP1 S100A16 FDPS EZR PSMC1 ZC3HAV1 ERP44 RBM3 NSF TSLIG3B GFUS SEC24C SEC13 HSPA9 GSTO1 HDAC2 CD9 COPB2 VCP FHL2 NOP56 CALM2 NIT2 CLTA ARPC3 PSMD5 PAFAH1B1 LRRFIP1 RPS9 PPP2R2A DDX19A ADH5 ACACA AP1B1 SCFD1 PDHA1 RUVBL1 ANP32A EPPK1 EIF4G1 SMC4 RPN1 PPP1R7 DDAH2 PRMT1 VBP1 SRSF2 OTUB1 UPF1 HDAC1 NUP93 ATP1B3 FLOT1 GBE1 SDCBP ENO1 ATP6V1A NAP1L4 EEF1D BCAM APEH BSG GLG1 RAE1 EIF6 CTNND1 TUBB4B PYGL RRM1 HSD17B4 RAD50 XPNPEP1 PRDX2 TUBB PSPC1 MYL6 ETFA SRRT SNRPD3 MOB1A ATOX1 DDX17 UQCRC1 ARHGAP1 ATP5PO AHNAK2 SF3A2 PSMB1 RPL10A VIM CCT3 DDX46 YKT6 CAV1 SNRPD1 GSTK1 COPE UBA6 OXCT1 PTPN11 RPS12 ASS1 DDX6 RPS16 CAPRIN1 CLIC4 CLTB PRKAR1A PRDX1 NNT MSH2 LAMP1 RPS5 COPS2 LAP3 PPME1 STAT3 NUDC RAB10 SSB ELOC SGTA S100A13 PCMT1 RBM14 PSMD13 DIAPH1 PTBP1 RPS27 NOP58 ARF1 CTPS1 HP1BP3 RBM8A VDAC3 RPS20 RPL7A PCYT1A SRP72 NAP1L1 DSG2 MCM5 NQO1
Column: elife-90390-fig2-data1.csv--Kugeratski_et_al

Genes (1124): CCDC124 FHL2 PAFAH1B2 CAT DPYSL2 PPP1CA CAPRIN1 POFUT1 PSMA7 EIF3L PSMA5 RPS27A ETF1 LGALS1 FLII PRKAA1 SCFD1 RPL37A EWSR1 PGD EIF4G1 CNDP2 FASN RBMX OXSR1 CRIP1 POLR2B GSTK1 RUVBL2 SUCLG2 PGK1 EPPK1 DHX9 HNRNPK VAPA ACSL4 ZYX PGLS PSAP RNH1 RBM25 NACA PLAA FKBP4 NUDT21 RPL34 XRCC5 IGF2R RAP1B SMC2 PPP3CA IMPA1 ERH ACACA RRAS TALDO1 CCT6A FLNB SDHB PPME1 BZW1 SRSF3 STOM COPA TMED2 MYOF RPS23 PFDN5 SSRP1 LDLR RPS13 CAPZB SMARCA5 UAP1 AIFM1 IQGAP1 CPNE3 PPIA TACSTD2 ATAD3A PLOD1 ANXA3 SLC7A5 HYOU1 YWHAZ PDHA1 LRPPRC SF3B1 CCT8 CHMP5 TECR TBCA SF3A2 PMPCB UBAP2L GRB2 APEX1 PCNA SBDS PRPF19 FKBP3 HMGA1 PFKP CNN2 DEK SLC3A2 CD2AP HSP90AA1 NUDC ZC3HAV1 DBNL CFL1 IGF2BP2 RPS3A TLN1 RPL30 PCBP1 RAE1 CDC5L VPS26A HNRNPU GSTM3 PRDX5 RALY NIPSNAP1 CYFIP1 SEC13 VBP1 PSMC2 GLG1 APMAP CDC37 ERP44 EEF2 TUBB3 MCM4 BANF1 CYC1 SFXN1 LMNB1 AKR7A2 NOP58 RCN1 RPS19 RPL29 PML FUBP1 RPL14 LONP1 GNA11 STT3A PEA15 EFTUD2 HMGCS1 TKT CLINT1 LRRC47 DYNC1I2 RHOA RPS6 DNM1L LDHA TARDBP MAP1B PSMD7 RPL18A RAB14 SEC23A NUCB1 NSUN2 LARP1 CTTN GSN IPO9 ACTN1 PDCD6IP ARF6 RPS15 RPS9 MVP HADH IPO4 LYPLA2 AIMP1 YWHAG DNAJC9 EIF4A2 ALDOA NUP93 CCT5 BCAM ETFB DDX5 PRDX3 MATR3 WDR1 UBE2L3 TTLL12 ACTN4 GNAI3 DDX19A DDX17 MARCKS TXNL1 MAT2A ARPC5 HNRNPR HIBADH VPS35 YBX3 HSPA4L KPNA2 CARHSP1 ENO1 HMGB3 SDF4 TXNDC5 RCC1 LIMA1 CDK1 LAP3 SMC4 NPEPPS KHSRP PSMD14 PLEC TPP1 HGS RANBP1 GNB1 TMPO NSDHL UPF1 RPL7A ANXA1 SLC25A3 RPL10 ZNF185 DDOST PSMD12 ARL3 PTGES3 PDLIM7 PSMB7 PDLIM5 TPD52L2 VAMP3 BZW2 SFN MAP2K1 PDCD5 RPA1 PPL PEBP1 USP5 RPS17 FUS CAV1 UGDH RAB2A RPS14 PAPSS2 RBBP7 COMT PARP1 CBX3 MAP2K2 SPTBN1 MCM2 DDX21 SUPT16H PLOD2 PTMA APEH LAMP1 PDHB ASPH CLIC4 IDH3B PCK2 APRT ANXA6 RPL23 PHB2 CANX SF3A1 PARK7 PSMD11 VPS4B SUMO2 PHPT1 PRDX2 ACO2 AIP RAB1A NSF MSH6 OAT ALDH18A1 TSLIG3B HSPH1 ACAT1 CD9 PXN IFI16 PLOD3 NIT2 ATP1A1 PPP2R1A TUBA1C ARPC2 SDHA SDCBP HK1 S100A11 CNPY2 RPL38 S100A16 ECHS1 DUT EIF3G SCP2 DNAJC7 MCM5 SRSF7 PKM ECI1 TIMM44 NMT1 BSG LETM1 S100A2 NOLC1 UQCRC2 RHOG SNRPD2 PSMD4 CCT4 SERPINB1 SUB1 AGR2 DNAJA1 RPS5 SF3B5 SUCLG1 OGDH DDB1 HNRNPH3 TIPRL ENO2 RPL13 PRKAR2A NUMA1 VASP HNRNPUL1 HDAC2 DNAJA2 MTCH2 RPL24 BUB3 TAGLN NQO1 UGP2 ECH1 AHCYL1 CHORDC1 FLOT1 CARM1 RANGAP1 NAA15 FKBP1A UCHL3 ALDH7A1 VCP PGM2 ACAD9 EIF3D EGFR HMGB1 CKAP5 TTC1 DNAJB11 PSMA4 ACADM ARPC3 OSBP CLIC1 SLIRP TMED9 CORO1A IMPDH2 RUVBL1 USO1 UBA1 TMED7 NT5E PTPN1 RECQL ADA PFDN2 COX6B1 RPL4 IARS2 FUBP3 PSMA1 B2M CTPS1 MSH2 RRM1 OLA1 RPL8 HPRT1 ANPEP STMN1 STAT3 LRRC59 P4HA2 DIABLO G6PD DDX46 AP2B1 DDX1 PDIA4 GSTO1 PTPN11 ACTL6A ARPC1B TMOD3 SEC31A PLS3 GLRX3 ACTR2 COL6A3 PDCD6 COL1A2 ANP32A CSRP1 LTA4H IPO5 RPL32 FXR1 HP1BP3 SF1 TAGLN2 EIF2A AIMP2 SND1 ACLY SSR4 MAPK1 CLTA TGM2 PYCR1 ACAA2 RPS16 PCYOX1 MCM3 SEC23B METAP2 PICALM SEC22B ITGA6 SPR RPL27A CKB ESYT1 FLOT2 MAGOHB PSMD6 SCRN1 ATIC PMPCA DDAH2 RPL18 PPIL1 NAP1L1 RPS12 HSP90B1 PRKAR1A SEC24C YWHAH UBE2N TOR1AIP1 ALDH1B1 AHSA1 TPT1 PFAS DAZAP1 CAND1 CAPG EIF3E HCFC1 PSMD1 TRAP1 PAICS CTNNA1 NDUFS1 TUBB YWHAB SUPT5H CAPNS1 RPS27 CNBP NUDT5 PSMB6 SRP9 TBCB ADAR ILK ATXN2L VDAC1 TXN HNRNPA3 AP1B1 UBE2V1 TES NAMPT PCMT1 VPS29 PUF60 MDH2 CSNK2B SUMO1 GTF2I IGF2BP3 SPAG9 PPP2R2A PSMB4 RPS20 USP10 OTUB1 PRPF4 PSMC3 BCAP31 HNRNPA0 EIF2S1 HSD17B12 EIF4B LRRFIP1 COPB1 ACTR1A MYH9 CCT3 TRIM28 RPRD1B PRMT5 SNRPD1 AKR1C1 UBA2 XPNPEP1 ARHGAP1 EEF1A2 PRDX1 DYNC1LI1 SQSTM1 TUBB4B RBM3 FDFT1 RPS2 PAFAH1B1 COPE DYNLL1 PABPN1 HSPB1 MCM6 HEXB CHD4 SSB SFPQ NPC2 RAD23B AGRN TOP1 PSMA3 PALLD DYNC1LI2 HNRNPA2B1 KPNB1 PACSIN2 SNRPD3 C1QBP UBA6 PHB1 USP14 ASS1 TWF1 RAB7A ARCN1 RPL13A RPL6 ILF3 ATOX1 P4HB XRN2 GSTP1 STAU1 DNAJC8 MYL6 RAB1B PRKDC CORO1B EIF4A1 PDIA6 UBR4 TWF2 CCT2 PREP PPIB MANF EIF4A3 TUBB6 DCTN1 TOP2A SMC1A CNP DDX6 BLMH PRDX6 AP1G1 TOMM34 HSPA4 HDLBP RPS8 NSFL1C BAG3 CNOT12 RPL15 TGFBI AHNAK LAMB3 PRPS1 PRPF8 SRRM2 HINT1 RAN HNRNPH2 ADSL NNT DLAT SMC3 CRYZ SNRNP200 LDHB CDC42 STXBP3 SRSF2 GRPEL1 PLIN3 DBN1 MIF RPS28 RPL22 COPG1 PPP1CB RPL11 TFAM ACSL3 EEF1G HSPA5 GMFB CD109 CACYBP PGM3 NDRG1 SRP14 EDF1 PAK2 ACP1 ACOT7 BTF3 PSMC4 CPNE1 RPS3 RPS18 ANXA11 ITGB1 RTCB PGM1 CAD SNX1 GMPS IDH3A DDX42 RPA2 NAP1L4 ATP6V1A PPA1 EHD4 SNX3 G3BP1 CKAP4 STUB1 ITGA2 MAT2B PSMD9 SMARCC2 SGTA FAM120A RPL12 GDI2 CSTB CAST CTSD LGALS3BP P4HA1 CTSB BAG2 PYGB SLC25A24 COPZ1 EML4 ESD ELAVL1 PDLIM1 IDH1 PDIA3 XRCC6 RCC2 GSPT1 U2AF2 ATP2B4 TUFM PSMA6 SNRPA1 GPD2 PPID ARHGDIB THRAP3 VCL GLO1 UGGT1 GPI MDH1 DTYMK DHX15 PFDN6 RPS24 FABP5 IDH2 DCTPP1 DSG2 ILF2 LSS S100A4 RPL21 ACAT2 CLTB NUTF2 TPM4 PLCB3 RAB21 STIP1 HSPE1 RAB35 SHMT2 SLC25A6 HMGB2 SF3A3 ACADVL STRAP SRSF6 MOB1A SLC25A11 G3BP2 SCAMP3 TRIP10 EIF2S2 YBX1 PRMT1 NHERF1 NOP56 PFN1 COPS3 UBE2M CORO1C DNM2 RSL1D1 PDE12 TUBA4A PPM1G ETFA CAPN2 MYO1B SERPINB6 SRSF1 IDI1 RPLP2 TPR CTNND1 RAD50 KTN1 AP3D1 GOT1 RAP2C YTHDF2 ERLIN2 S100A13 SLC1A5 NPM3 SLC25A5 GSR PDAP1 RRBP1 COX4I1 ALDH1A3 IPO7 CD44 FSCN1 SAR1A ADH5 RPL3 VDAC2 DNAJB1 ERP29 OXCT1 GALNT2 PDCD4 ITGB4 UQCRH CHMP4B RBM14 VTA1 ATP1B3 MSN SNX9 EHD1 AP2M1 DSP XPO1 RPS11 SRSF11 TCP1 PSMC5 EIF6 PSME2 ADK RPSA DYNC1H1 HNRNPM SRP68 PSMB3 GRHPR PYGL DLST RPN2 CSE1L RPL27 KRT18 TRA2B EIF3H TFRC FARSB FKBP10 DSTN SORD MCM7 DCTN2 ASNS DIAPH1 HADHA TSG101 RPS21 CCAR2 AK1 NUCLEOLIN PSMB2 LMNA PGAM5 LAMC2 SART3 HNRNPUL2 HNRNPH1 DHCR7 RPL7 CDV3 KHDRBS1 GBE1 VAT1 PFKL ATP2A2 GNAI2 PPP1R7 KIF5B HNRNPC NPLOC4 ACTR3 TXNDC12 HSP90AB1 PNPT1 NAPA EIF4G2 PSMC6 GFPT1 ACO1 JUP PFDN1 CTNNB1 CUL4A SNRNP40 RPL31 EIF5B SNRNP70 PFN2 CMPK1 SKP1 PSMD5 SERBP1 FDXR MYBBP1A UQCRC1 HSPD1 RPS15A DDX39A SAE1 EDC4 ARPC1A MTHFD1 STAT1 MAPRE1 PSMB5 PSMC1 SPATS2L RPL23A AHNAK2 SLC16A1 CBR1 SRRT HNRNPF PITPNB PSME1 ALDH9A1 EHD2 SYNCRIP COPB2 BLVRA EIF4H VAPB CLTC FAF2 PSMA2 EEF1B2 GANAB PRPF6 CSDE1 GNB2 U2SURP SRP72 TMED10 TRIM25 SMS RNPEP LMNB2 RTN4 SH3BGRL3 GLOD4 BPNT1 YKT6 RANBP2 VDAC3 CELF1 ABCF1 RPL9 MRPS22 FDPS PSMD10 COPS4 HSPA9 COL6A1 BASP1 ANXA4 FARSA CAPZA2 FLNC GPS1 USP7 FLNA TNPO1 COLGALT1 CBX5 LGALS3 MCTS1 RPS4X DDX39B GLS SERPINB5 SRSF9 MYH10 SNAP23 COL1A1 RDX CPSF6 LMAN1 ATL3 HNRNPL LUC7L2 CAPN1 EZR EIF3J MPST EPB41L2 SRM PSME3 COX5A S100A6 ABCE1 FBL NCKAP1 EEF1D ARF4 ALYREF BLVRB PSMD3 YWHAE EPHA2 PSMD2 IMMT PHGDH RAB10 HSD17B4 RPL19 PTBP1 SNX6 PSIP1 ARHGDIA SRI VIM KPNA4 GART GNPDA1 AKR1A1 TPI1 AKR1B1 RBM8A AHCY RPS25 NASP DENR ANXA7 RPL10A LCP1 FEN1 LASP1 PA2G4 AP2A1 NDUFS3 PRDX4 DARS2 DKC1 CCDC47 SERPINH1 SOD1 SF3B3 HADHB EIF4E ARHGEF2 MTPN CAP1 BOLA2 MYO1C STOML2 EIF5 COTL1 CAPZA1 RBM39 PAFAH1B3 PPP1R12A CD47 HDAC1 LMAN2 RAB5C RPS7 HSD17B10 HMOX2 ANP32B RBBP4 RPL5 SF3B2 COX5B YWHAQ DECR1 CYB5R3 ANXA5 THBS1 EIF3B RALB PSPC1 HUWE1 RPN1 CYCS EIF3F EIF3I HNRNPDL PRKCSH PSMD13 DPP3 CALR TXNDC17 PSAT1 PSMB1 PABPC1 RALA CCT7 CPSF7 HNRNPAB RPL36 RPL35A AK2 RAP2B EIF3A MAP4 PPA2 NONO LPP RPL28 PABPC4 PNP COPS2 ITGA3 TSN HDGF S100A10 GAPDH GDI1 DLD
Column: elife-90390-fig2-data2.csv--gene; elife-90390-fig2-data3.csv--gene; elife-90390-supp2.csv--gene

Genes (140): RDX FLOT2 CAND1 GFPT1 TUBB RPS2 HNRNPK GNAI2 PPP2R1A TKT PKM TUBA1C CLIC4 YWHAG CBR1 ACLY HSP90AA1 CAPZA1 RAB7A VCL RAB5C RHOA RPS27A GAPDH ATIC PSMD11 THBS1 EHD1 ALDOA CLIC1 RPSA PTGES3 CCT4 MYL6 UGDH CCT7 WDR1 MSN CCT8 ALDH9A1 PAICS CAPZB PFN1 VPS35 EEF1G HSP90B1 ENO1 PYGL DYNC1H1 EHD4 CYFIP1 PFKP EEF1A2 RAB1B PGM1 RAB2A IDH1 DSTN STOM PGK1 PPP1CB CCT2 ARF4 CLTC PSMD12 ANXA5 PRDX6 ILK CFL1 PCBP1 TUBA4A RAB1A PFKL GNB1 CCT5 EEF2 PSMD13 CCT3 LDHB IQGAP1 PPIA COL6A1 PABPC1 HSP90AB1 TUBB3 RPS4X PDCD6 CAP1 CCT6A SFN SDCBP PDCD6IP PGD AHCY FLNA TCP1 MYH9 LDHA TLN1 HSPA5 GDI2 YWHAE TSG101 YWHAB TAGLN2 YWHAQ RAB14 ACTN4 RAB10 GSTP1 FLOT1 ATP1A1 TPI1 KPNB1 EZR FASN TFRC PPP1CA ACTN1 ACTR3 MTHFD1 YWHAH PYGB VCP PDIA3 PRDX1 TUBB4B UBA1 GNAI3 YWHAZ PSMD2 MYH10 EIF4A1 CDC42 ADH5 CORO1C RAB35 RAP1B NAP1L1 ADK
Column: elife-90390-fig2-data4.csv--Symbol; elife-90390-fig3-data2.csv--Cell_line

Genes (77): CALM1 UBA52 GSN PPIA MSN POTEF TLN1 ACTG1 YWHAB H2BC10 H2BC15 RAB1B TUBB4B HBB TUBB GAPDH H2AC7 RAB1A A2M CFL1 H2AC12 HSPA2 H2AC6 TUBB4A H2BC12 EEF1A1 CAP1 H2BC18 TUBA1C POTEI YWHAZ ACTBL2 RAB8A HBA2 HSPA1A TUBA3C EEF1A2 H2BC21 HSPA8 RHOA RAB8B PFN1 H2BC5 TUBB2A RHOC PZP RAB10 CDC42 TUBA8 FTH1 POTEJ H2BC26 HSP90AB1 HBA1 TUBA1A HSP90B1 TUBB3 ACTB RPS27A CLTC PRDX1 PKM ALB YWHAH UBC RAB35 TUBB2B HSP90AA1 RAP1A VTN EZR H2BC1 ACTA1 ACTG2 FLNA HBD ENO1
Column: elife-90390-fig3-data2.csv--Tiisue

Genes (42): C1QC APMAP PON1 TLN1 APOD KNG1 KLKB1 ITIH1 APOF C1R APOA1 APOA2 APOC1 APOM HRG AMBP C1QB APOH A1BG C1S HBB PRDX2 MYH9 MMRN1 APOE APOA4 APOL1 HBD CNDP1 APOC4 ITIH4 ECM1 CAMP ITIH3 APOB ITIH2 C4BPA FBLN1 LDHB APOC3 CLU ACLY
Column: elife-90390-fig4-data1.csv--gene; elife-90390-fig5-data1.csv--gene

Genes (229): EPS8 GNAI2 FABP5 MUC6 LMAN2 CPNE8 MYH9 SUSD2 HBB LDHB BDH2 GALM PLS3 UEVLD CAMP RAB1A APOD ANXA2 STIP1 ACTN1 ARPC5 WDR1 CRYAB PCBP1 ITM2B PTPRJ LCN1 UPK1A ADIRF RAB14 PVR BPNT1 HSPB1 CUBN GNA11 CD2AP PRDX1 SMIM5 DDAH2 VTA1 PTPRO DSC1 PRDX2 MSLN THY1 C4BPA ANXA7 SEMG2 EHD1 IGSF8 KLK3 CD9 AQP1 PRDX6 PGM2 DNPH1 ASAH1 VMO1 BPI PRTN3 ALDOA SRC BROX VILL TPM3 EGF RAB6A NQO1 PRDX5 STOM KNG1 GRHPR GSTO1 ANXA4 CD44 COPB2 CD59 ATRN MUC20 GPC4 GRB2 PGM1 TLN1 COTL1 FKBP4 GGH CPNE3 RAB7A BCAM PARK7 EHD4 DPP4 MITD1 MYO1D CAP1 RAN VASN HEXA OTUB1 PEPD RALB TPM4 GSTM2 CAPG PRSS8 CD63 PLD3 PPIA LASP1 PPIB OLFM4 CBR1 GP2 BASP1 ACE ARF5 LRP2 PDIA3 PIP ANXA1 RRAS2 TGM4 CRYL1 ALDOB CALR ARPC2 MAL2 FLNB APOA1 PEF1 BLVRB CMBL NAPSA CD81 CALB1 GSTM3 ITIH4 APLP2 PLIN3 VAT1 AQP2 TF APOA4 UPK2 ARPC3 RAB10 PSME2 CAB39 RAB8A EVPL DDC APOB MASP2 DPEP1 SNX18 MUC1 CPVL DAG1 CD14 SEMG1 FCGBP ANXA5 PDXK DCXR MXRA8 LDHA CLIC1 GSTP1 LAMP2 DPP3 SPRR3 RAB5C SVIP BID EFHD2 ALDOC SIAE IST1 CDHR2 CD177 CD5L CUTA MYO1C MIF LAMP1 VPS28 CLCA4 FLOT1 NDRG2 UBTD1 PEBP1 FOLR1 PGAM1 PPT1 CRNN PIGR DSG1 ICAM1 PROM2 CAND1 PDCD6 PROZ CHMP5 GPC3 DMBT1 ACTN4 CNDP2 NID1 VPS4B PGK1 RAC1 AMBP CDC42 TKT PSCA GPC1 VPS4A S100P PODXL GLOD4 APOE ANXA3 DDAH1 TPP1 G6PD ARF4 ACE2 ANXA6 KIF12
Column: elife-90390-fig6-data1.csv--gene

Paper: PMC10965221
